Paper: PMC4232467
Gene lists read by software from the paper's tables and supplementary files (Rummagene). Names were converted to human gene symbols, whatever the organism studied; row order is not kept.

Column: NIHMS625852-supplement-1.pdf-10-Kinase
Caption: electrophiles including: α,β-unsaturated carbonyls, aldehydes, boronic acids, α-cyanoacrylamides, alkyl halides, carbamates, α-ketoamides, and epoxides (**Supplementary Results**)
Genes (11): BTK, EGFR, TEC, TXK, JAK3, BLK, JAK1, BMX, TYK2, JAK2, ITK
